Gene lists read by software from the paper's tables and supplementary files (Rummagene). Names were converted to human gene symbols, whatever the organism studied; row order is not kept.

Genes (9): DTHD1, FHIP2B, IGSF3, LAMTOR4, NHERF4, RNF152, RPGRIP1, SNORC, TSC2
Column: 41598_2019_Article_38898.nxml--Gene
Caption: to screen for the causal genes of the TSC pedigree. The whole exomes of III:**2**  Finally identified 9 SNVs in exome sequencingC2orf82RPGRIP1FAM160B2IGSF3DTHD1PDZD3LAMTOR4RNF152TSC2

Paper: PMC6418313
